Paper: PMC6913241
Gene lists read by software from the paper's tables and supplementary files (Rummagene). Names were converted to human gene symbols, whatever the organism studied; row order is not kept.

Column: MPP-21-124-s007.xlsx-OD-Data-Unnamed_1; MPP-21-124-s007.xlsx-Fitted_Data-Unnamed_1
Caption: measured twice daily on a Multiskan Go plate reader (Thermo Scientific, Dreieich, Germany) (Table **S2**)  Table S2 Summary of in vitro growth data  Click here for additional data file
Genes (34): F7, C9, DIO2, F10, PLEKHM1, C4A, ATP5PF, ENPP3, MSH5, C12orf57, CENPX, MAB21L3, F2, NDUFA2, ACKR2, CLIC1, UBA7, F11, F3, DIO3, WHR1, GPANK1, C2, C3, F5, C7, ARHGEF15, C6orf47, C6, F8, BAG6, F9, CD80, C5
